Paper: PMC12956708
Source: Rummagene, which extracts columns of genes from supplementary tables. Genes are given as human symbols even where the study used another organism, and not in the table's order.

Column: DataSheet1.xlsx-Supplementary_Table_6-Supplementary_Table_5_The_DEGs_from_sea_level_between_AMS_and_non-eAMS_group_of_GSE75665; DataSheet1.xlsx-Supplementary_Table_6-Unnamed_1
Genes (154): ACTA1 ADIPOR1 ALPL ASCC2 BAG1 BBS5 BCL2L1 BIRC3 BLVRB BSG CA5B CBX5 CD52 CDC34 CLK1 DCAF12 DMTN DPM2 DUSP1 EIF2AK1 EIF5AL1 ELK4 ELOF1 EMC3 EVI2A FAXDC2 FCGR2B FCGR2C FKBP8 FOS FOXO4 GFUS GK GLRX5 GMPR GOSR1 GPX1 GSPT1 GUK1 GYPC HAGH HBD HBM HFE HLA-DQA1 HLA-DQB1 HLA-DRA HLA-DRB1 HLA-DRB5 HLA-G HNRNPA1L2 HNRNPU ICAM1 IGLL1 IGLL5 IL6ST IL7R IRGQ JCHAIN LILRA4 LPP LRRC37A LRRC58 LYL1 MAF1 MBNL3 MCOLN1 MDM4 METTL21A MICAL2 MIMS2 MKRN1 MPP1 MS4A1 MXI1 MZB1 NBPF10 NEK5 NFIX NOL9 ODF2L OR2W3 PABPC3 PDCD4 PDZK1IP1 PGAM4 PINK1 PNPO POLL POTEE POTEF POTEM PRDX2 PSMF1 RAD23A RBM38 RNF10 RNF123 RPL17 RPL23 RPL23A RPL26 RPL27 RPL27A RPL31 RPL34 RPL36A RPL36A-HNRNPH2 RPL39 RPL7 RPL9 RPS15A RPS17 RPS24 RPS27 RPS27A RPS3A RPS7 RPSA2 RSPO1 RUNDC3A SAR1B SELENBP1 SIAH2 SLC1A5 SLC25A37 SLC25A39 SLC38A5 SLC6A8 SLC9A4 SMOX SPC25 ST6GALNAC4 STRADB TENT5C TESC TMEM123 TMEM176A TMEM176B TMOD1 TNS1 TP53INP1 TPGS2 TRIM58 TRPM7 TXNDC5 UBB UBE2O UBXN6 XKR9 YBX3 ZNF264 ZNF587 ZNF793

Column: DataSheet1.xlsx-Supplementary_Table_7-Supplementary_Table_6_The_DEGs_from_high_altitude_between_AMS_and_non-eAMS_group_of_GSE75665; DataSheet1.xlsx-Supplementary_Table_7-Unnamed_1
Genes (778): ABLIM1 ABTB1 ACAP2 ACTA1 ACTR2 ADA2 ADAM10 ADD3 ADGRE1 ADGRG1 ADIPOR1 ADNP ADPGK AFF1 AFF4 AK1 AKT1S1 ALAS2 ALOX5AP ANKRD12 ANP32B ANXA1 ANXA5 AP1G1 AP1S2 AP2A1 AP2M1 AP2S1 AP3M1 APAF1 APEX1 APOBEC3D APP APRT AQP3 ARGLU1 ARHGEF3 ARL6IP5 ARL8B ARNT ARPP19 ARRDC3 ARSA ASCC2 ASH1L ATG2A ATG9A ATM ATOSB ATP11B ATP2B1 ATP5MG ATP6V0C ATP6V1A ATRX ATXN7L3B B2M B4GALT3 BABAM1 BAG1 BAG6 BBS5 BCL2L1 BLVRB BMF BNIP3L BRD7 BSG BTK C9orf78 CA5B CACUL1 CANX CAPZA1 CASP2 CAST CBFA2T2 CBL CBX5 CCDC88B CCND2 CCNDBP1 CCR7 CCT8 CD164 CD22 CD302 CD44 CD47 CD52 CD79A CD79B CD84 CD8A CDC34 CDC42SE2 CDIPT CDS2 CEBPB CELF1 CHD1 CHKB CHMP7 CLC CLEC2D CLINT1 CLK1 CLN3 CLN6 CMTM6 CNOT1 CNOT2 CNOT6L CNPPD1 COMMD9 CPD CPNE3 CREB1 CREG1 CRLF3 CS CSF2RB CST3 CSTB CTSA CTSB CXCR5 CYB561D1 CYBA CYBB CYLD CYP20A1 CYRIA CYTIP DAPP1 DCAF12 DCP1A DDX17 DDX21 DDX6 DEGS1 DENND2D DICER1 DMTN DNAJB2 DOCK10 DOCK11 DOCK5 DOK3 DPM2 DPYSL2 DUSP1 DUSP7 DYSF EDEM1 EEF1A1 EEF1B2 EEF1G EFCAB14 EID1 EIF2A EIF2AK1 EIF2AK2 EIF2S3 EIF3B EIF3E EIF3M EIF4A2 EIF4B EIF5AL1 EIF5B ELF1 ELOF1 EMB EMC3 EML4 ENTPD1 ENTPD4 EPB41 EPB42 ERAP1 ERAP2 ERBIN ETS1 EVI2A EYA3 F13A1 FAM107B FAM117A FAM8A1 FAU FAXDC2 FBXL18 FBXL20 FBXO7 FBXO9 FCER2 FCGR2B FCGR2C FCGR3A FCHSD2 FCMR FGF5 FGFBP2 FGL2 FIS1 FKBP1A FKBP8 FOS FOXJ3 FOXO1 FOXO3 FOXO4 FTL FXYD5 FYRD1 FZR1 G3BP2 GAA GAPT GATA1 GATAD2B GATD1 GBA1 GCC2 GDE1 GDI2 GFUS GIMAP1-GIMAP5 GIMAP4 GIMAP5 GIMAP7 GLIPR1 GLRX5 GLUL GMPR GNA13 GNL3L GNPTAB GOLGA7 GOLGA8A GOLGA8B GON4L GOSR1 GPI GPR155 GPX1 GRINA GRK3 GRK6 GSN GSPT1 GUK1 GYPC H2BC12 H6PD HADHA HAGH HBD HBM HDGF HEATR1 HECA HELZ HERPUD1 HEXB HFE HIF1A HIF1AN HIPK2 HLA-C HLA-DMB HLA-DOA HLA-DPB1 HLA-DQA1 HLA-DQA2 HLA-DQB1 HLA-DRA HLA-DRB1 HLA-DRB5 HLA-F HLA-G HLX HMGA1 HMGB1 HMGN1 HNRNPA1 HNRNPA1L2 HNRNPH1 HNRNPU HOOK3 HP1BP3 HPS1 HPSE HSP90B1 HSPA9 HSPB1 ICAM1 IER2 IFNAR1 IFNGR1 IGF1R IGF2BP2 IGLL1 IGLL5 IL2RG IL6R IL6ST IL7R ILF2 INPP5K IPCEF1 IPO9 IRAK3 IRAK4 IRF4 IRF8 IRGQ ITGA2B ITGA4 ITK ITM2C IVD JAK3 JAZF1 JCHAIN JUNB KCNE3 KCTD12 KDELR1 KDM3A KMT2A KMT2C KPNA4 KRR1 LAIR1 LAPTM4A LARS1 LBR LDHA LDHB LDLRAP1 LEF1 LGALS3 LGALS9C LILRB4 LIMD1 LIMS1 LIPA LMBRD1 LPCAT2 LPGAT1 LPP LRG1 LRPPRC LRRC37A2 LRRC58 LUC7L3 LY75-CD302 LYL1 LYST LYZ MAF1 MAML1 MAN2A2 MAP2K3 MAP3K1 MAP3K2 MAT2A MATR3 MBNL1 MBNL3 MCMBP MCOLN1 MDM2 MDM4 MED13L MED25 MEF2A MEF2C MEFV METTL21A MGAM MGAT5 MICAL2 MIDEAS MIMS2 MKLN1 MKRN1 MLEC MMP9 MOB1A MPP1 MPRIP MR1 MS4A1 MTDH MXI1 MYL12A MYL12B MYL4 MZB1 NAGA NAIP NAPA NARS1 NATD1 NBPF10 NBPF11 NCF2 NCOA3 NDFIP1 NEK5 NFE2 NFE2L2 NFIC NFIX NOL9 NOMO1 NOP10 NPL NPM1 NPRL3 NR2C2 NRROS NSA2 NUCKS1 NUFIP2 NUP153 OAZ1 ODC1 OGT OPHN1 OPTN OR2W3 OSBPL8 OSCAR PABPC3 PADI2 PADI4 PAFAH1B1 PAG1 PCGF3 PCGF5 PCNX1 PDCD4 PDE7A PDIA4 PDIA6 PDZK1IP1 PEA15 PECAM1 PFDN5 PGAM4 PGGHG PGK1 PHACTR4 PHB2 PHC3 PHF20 PHF3 PHOSPHO1 PI3 PIGX PIK3R1 PIM1 PINK1 PIP4K2A PJA2 PKD1 PLAC8 PLD4 PLEC PLEKHA2 PLEKHG2 PNP PNPLA2 PNRC2 POGK POGZ POLL POM121 POM121C POTEE POTEF POTEM POU2AF1 POU2F1 POU2F2 PPIA PPP1CB PPP1R12A PPP1R15B PPP4R3A PPP6C PPT1 PRDX2 PRKAR1A PRKX PROSER1 PRPF40A PRR5 PRRG4 PSEN1 PSMD4 PSMF1 PTEN PTMS PTPRJ PURB QKI R3HDM4 RAB14 RAB8B RAD23A RALGAPB RANBP10 RAP1A RAP1B RASGRP1 RBBP4 RBM3 RBM38 RBMX RC3H1 REEP5 RESF1 RGS18 RHOQ RICTOR RIOK3 RNASET2 RNF10 RNF123 RNF125 RNF145 RNF157 RPL10A RPL11 RPL12 RPL14 RPL15 RPL17 RPL18A RPL19 RPL21 RPL22 RPL23 RPL23A RPL26 RPL27 RPL27A RPL28 RPL29 RPL3 RPL31 RPL32 RPL34 RPL35 RPL35A RPL36A RPL36A-HNRNPH2 RPL39 RPL4 RPL41 RPL5 RPL6 RPL7 RPL7A RPL9 RPLP0 RPRD2 RPS10 RPS10-NUDT3 RPS12 RPS13 RPS15A RPS16 RPS17 RPS18 RPS19 RPS20 RPS24 RPS25 RPS26 RPS27 RPS27A RPS3A RPS4X RPS4Y1 RPS6 RPS6KA3 RPS7 RPS8 RPSA RPSA2 RRP7A RSL1D1 RSRP1 RUNDC1 S100A10 S100A8 S1PR1 SAMHD1 SATB1 SDCBP SEL1L3 SELENBP1 SERF2 SERINC1 SERPINB9 SERTAD2 SHARPIN SHISA4 SIAH2 SIPA1L3 SIRPB1 SKI SLA SLC12A6 SLC1A5 SLC23A2 SLC25A37 SLC25A39 SLC2A1 SLC35E2B SLC35F6 SLC37A2 SLC38A1 SLC38A2 SLC38A5 SLC6A8 SLC71A2 SLC7A6 SLC9A4 SMAD2 SMAD3 SMARCE1 SMCHD1 SMG1 SMU1 SNAP29 SNCA SNRK SNX19 SNX5 SON SP3 SPAG9 SPATA13 SPC25 SPCS3 SPIB SPSB3 SPTLC2 SRP14 SRP72 SRRM1 SRSF1 SSBP3 SSH2 SSR1 SSR3 SSR4 ST6GAL1 ST6GALNAC4 STAG2 STARD7 STK17B STK35 STMP1 STRADB STT3A STX7 SUMO3 SYNRG TAF8 TAGAP TANGO2 TAOK1 TARDBP TBC1D17 TBC1D25 TBC1D5 TC2N TCL1A TENT5C TEP1 TERF2 TESC TFDP2 TGFBI TGOLN2 TIPE1 TLDC2 TLR2 TLR6 TM9SF2 TMED10 TMED2 TMEM123 TMEM176A TMEM176B TMEM200B TMEM33 TMEM63B TMOD1 TMOD3 TMT1A TNRC6A TNS1 TOP2B TOR1AIP1 TOR4A TP53INP1 TPGS2 TPI1 TPM3 TPP1 TPT1 TRAM1 TRIM22 TRIM58 TRPM7 TSPYL1 TUBA1C TUBB2A TUBB2B TUBB4B TXNDC5 TXNIP UBA52 UBB UBE2D1 UBE2J1 UBE2N UBE2O UBE4A UBL7 UBP1 UBR5 UBXN4 UBXN6 UGGT1 UGP2 UQCRFS1 USF3 USP3 UXT VAMP8 VCAN VCF1 VPS35 WAS WASHC1 WBP2 WDR13 WDR45 XBP1 XIAP XKR9 YBX3 YPEL3 YWHAG YY1AP1 ZBTB18 ZBTB40 ZC3H11A ZER1 ZFP36L1 ZFP36L2 ZMAT2 ZNF207 ZNF217 ZNF264 ZNF33A ZNF395 ZNF587
